Paper: PMC11906712
Gene lists read by software from the paper's tables and supplementary files (Rummagene). Names were converted to human gene symbols, whatever the organism studied; row order is not kept.

Column: fcimb-15-1417403.nxml-Table_2-Inflammatory_factor_pg_ml
Genes (7): IL10 IL2 CXCL8 IL4 IL6 IL17A IL5
